Paper: PMC12069037
Gene lists read by software from the paper's tables and supplementary files (Rummagene). Names were converted to human gene symbols, whatever the organism studied; row order is not kept.

Column: Table3.xlsx-a-gene
Genes (73): ADAMTS9, ADRA1B, AGO4, AKNA, BICDL1, BRCA2, CAMSAP3, CASKIN2, CD248, CDK12, CRIP2, CSPG5, CYGB, DUSP9, EGR3, ETV2, FLT3, FOXP2, GRB7, GRIN2C, HCN4, HIPK2, IFT122, IGF2BP2, ITGA4, LHX6, MAP3K5, MARK4, MICALL2, MRPL50, MUC3A, MYH6, NAT14, NCLN, NEFL, NF1, OLIG2, OR52E8, PHACTR4, PHF21B, PLA2G4F, PPHLN1, PPM1F, PRDM2, PRKAR1B, RAB28, RNF207, RPS6KA4, RRBP1, SBF2, SEMA3B, SLC12A9, SLC23A2, SLC25A41, SOBP, SOWAHC, SPP1, STRA6, STT3A, STX1B, TCF3, TEAD2, TMEM121B, TMEM221, TMX3, TNRC6A, TOR4A, UNCX, USP20, VPS37C, ZFHX3, ZNF41, ZNF804B

Column: Table3.xlsx-b-gene
Genes (70): ADAMTS9, AKNA, ATP8B2, BICDL1, BRCA2, CAMSAP3, CASKIN2, CD248, CDK12, CLIP3, CRIP2, CTTNBP2, CYGB, DOCK11, DUSP9, ETV2, FOXP2, GRB7, GRID2, GRIN2C, GSAP, HIPK2, IFT122, IGF2BP2, ITGA4, LHX6, LRRC10B, MAP3K5, MARK4, MICALL2, MIPOL1, MRPL50, MYH6, NEFL, NUP188, OLIG2, OR1S2, OR52E8, PHACTR4, PHF21B, PLA2G4F, PPM1F, PRKAR1B, RAB28, RAP1GAP, RNF207, RPS6KA4, SBF2, SEMA3B, SLC12A9, SLC23A2, SLC25A41, SOBP, SOWAHC, SPP1, STAB1, STRA6, STT3A, STX1B, TCF3, TEAD2, TMEM121B, TMEM221, TMX3, TOR4A, UNCX, VPS37C, ZFHX3, ZNF41, ZNF804B

Column: Table4.xlsx-a-gene
Genes (81): ACSL6, ADAMTS9, AK2, ALDH1L1, ANAPC1, BCL11A, BICDL1, BPTF, CAMSAP3, CANT1, CASKIN1, CASKIN2, CASZ1, CD248, CD8A, CDK12, CFAP91, CIBAR2, CSPG5, DISC1, DNAH11, DOCK11, EEF1A2, EHHADH, FASN, FUNDC2, GRIN2C, GSAP, HIPK2, HTRA2, IFT122, IGF2BP2, IGSF21, KCNJ18, KDR, LCT, LHX6, LIPK, LONP1, LRRIQ1, NCLN, NF1, OTOF, PAPLN, PAPOLA, PC, PCDH17, PHF21B, PLA2G4F, POGLUT3, POPDC3, PRR12, PURG, RAB28, RBL1, RCVRN, RTL5, SBF2, SCN5A, SETD1A, SETD1B, SETDB1, SLC23A2, SLC25A41, SLC35H1, SOBP, SPP1, ST14, STRA6, TAF6, TCF3, TNRC6A, UNCX, USP54, UXS1, VWA5B1, ZNF598, ZNF783, ZNF8, ZNF804B, ZNF827

Column: Table4.xlsx-b-gene
Genes (77): ACSL6, ADAMTS9, AK2, ALDH1L1, ANAPC1, BCL11A, BICDL1, BPTF, CAMSAP3, CANT1, CASKIN1, CASKIN2, CD248, CD8A, CDH26, CDK12, CFAP251, CFAP91, CIBAR2, CSPG5, DNAH11, DOCK11, EEF1A2, EHHADH, FASN, FUNDC2, GRIN2C, GSAP, HIPK2, HTRA2, IFT122, IGSF21, KCNJ18, KDR, LCT, LHX6, LIPK, LONP1, LRRIQ1, OR2L3, OTOF, PAPLN, PCDH17, PHF21B, PLA2G4F, POGLUT3, PRDM10, PRR12, PURG, PYY, RAB28, RAP1GAP, RBL1, RCVRN, RNF207, RTL5, SALL2, SCN5A, SETD1B, SETDB1, SLC23A2, SLC25A41, SLC35H1, SOBP, SPP1, ST14, STRA6, TAF6, TARS1, TCF3, TNRC6A, TTC22, USP54, UXS1, VWA5B1, ZNF804B, ZNF827

Column: Table5.xlsx-a-gene
Genes (72): ACOX1, ADARB2, ADGRE1, AGO4, ARHGEF11, BMP4, BRCA2, CCND3, CD248, CDK12, CIT, CLIP3, CYP1B1, DCAF15, DEFB132, DOCK11, DUSP9, FOXP2, GABRG1, GFPT1, GLIS1, GPR27, GRID2, HAND2, HCFC1R1, HCN4, HOXA6, IGF2BP2, INTS13, ITGA4, MAP3K5, MARCKSL1, MARK4, MCM10, MED25, MICALL2, MLH3, MRPL50, MUC12, MYBPC3, MYH6, NRBP1, NYNRIN, OR52E8, PAPLN, PDGFRB, PHACTR4, PIKFYVE, PRDM2, PRKAR1B, PRRC2B, RBM44, RPS6KA4, RYR1, SOWAHC, SUN1, TARS3, TM6SF2, TMEM221, TMX3, TOR4A, TRIM24, TUBGCP4, TYW1, USP20, UTF1, VPS37C, WDFY3, WNT4, ZNF469, ZNF787, ZNF8

Column: Table5.xlsx-b-gene
Genes (71): ACOX1, ADGRE1, AGO4, ARAF, ARHGEF11, BRCA2, CCDC42, CCND3, CD248, CD2BP2, CDK12, CIT, CLIP3, DACT1, DCAF15, DOCK11, DUSP9, FOXP2, GABRG1, GFPT1, GLIS1, GPR27, GRB7, GRID2, HAND2, HCFC1R1, HCN4, IGF2BP2, INTS13, ITGA4, MAP3K5, MARCKSL1, MARK4, MCM10, MED25, MICALL2, MLH3, MRPL50, MUC12, MYBPC3, MYH6, NAT14, NRBP1, NYNRIN, OR52E8, PDGFRB, PHACTR4, PIKFYVE, PRDM2, PRKAR1B, PRRC2B, RBM44, RYR1, SALL2, SH3PXD2B, SOWAHC, SUN1, TARS3, TM6SF2, TMX3, TNRC6A, TOR4A, TRIM24, TUBGCP4, TYW1, UTF1, VPS37C, WNT4, ZNF469, ZNF787, ZNF8

Column: Table6.xlsx-a-gene
Genes (58): ACSL6, ADRA1B, AK2, BCL11A, BPTF, BRD3, CANT1, CARHSP1, CASKIN2, CD248, CD8A, CDK12, CLIP3, CPD, CYP27C1, DTNB, EHHADH, ERBB3, GABRG1, GIGYF1, HIPK2, HMGXB4, HTRA2, IPO11, KDR, LHX2, LHX6, LIMCH1, LRRIQ1, METRN, MIDEAS, MIDN, MROH7, NAT14, NBR1, OR2L3, OTOF, PAPLN, PAQR5, PHACTR4, PHF21B, PURG, PYY, RBL1, SALL2, SEC14L2, SERF2, SHANK2, SPACA6, STRA6, TCEAL7, TEAD2, UCN, USPL1, UTF1, VWA5B1, ZNF8, ZNF827

Column: Table6.xlsx-b-gene
Genes (44): ADRA1B, AK2, BCL11A, BPTF, BRD3, CASKIN2, CD8A, CDK12, CLIP3, CYP27C1, DACT1, EHHADH, GIGYF1, HIPK2, HMGXB4, HTRA2, LHX2, LHX6, METRN, MIDN, NAT14, OR2L3, PAQR5, PHACTR4, PHF21B, PRAG1, PRR12, PYY, RBL1, SALL2, SEC14L2, SEMA6B, SERF2, SETX, SHANK2, SLC35H1, STRA6, TCEAL7, TEAD2, THOC2, UTF1, VWA5B1, WAPL, ZNF827

Column: Table7.xlsx-a-gene
Genes (86): ACTC1, ADGRE1, ADGRE2, ATAD2B, B4GALNT4, BEST2, BICDL1, BRCA2, CACNA1A, CASZ1, CCND3, CD248, CDKN1B, CHEK1, DACT1, DEFB132, DNAH17, DUSP9, ERBB2, GLI3, GLIS1, GOLGA7B, HAND2, HECTD3, INTS13, ITGB7, ITPR2, KIAA1586, LMTK3, MAGEC3, MAN2B1, MAP3K5, MARK4, MED25, MLH3, MRPL50, MYBPC3, MYH6, NCOA7, NDST2, NPW, OBSCN, OR52E8, PAPLN, PC, PCSK4, PDGFRB, PFKM, PHKA1, PKHD1L1, PRKAR1B, PSMA5, RBL1, RBM44, RIC8B, RTF1, SARM1, SEPTIN1, SERF2, SH3TC1, SHANK2, SHTN1, SLC45A4, SLCO6A1, SOX2, SPATA12, SREBF2, SRPX2, TEP1, TLR6, TM6SF2, TMPO, TOM1, TP53BP2, TRERF1, TRIM24, TRIM55, TSPAN6, USHBP1, VSIG10L, WIPI2, ZNF223, ZNF671, ZNF786, ZNF8, ZP1

Column: Table7.xlsx-b-gene
Genes (64): ADAMTS9, ADGRE1, ARMH1, ASTN1, ATAD2B, B4GALNT4, BEST2, CACNA1A, CCDC134, CD248, DACT1, DEFB132, DUSP9, EGLN2, ERBB2, GLI3, GLIS1, HECTD3, INTS13, ITGB7, ITPR2, KIF4B, LMTK3, MAP3K5, MARK4, MED25, MLH3, MRPL50, MYBPC3, MYH6, NPW, OBSCN, OR52E8, PAPLN, PC, PCSK4, PHKA1, PKHD1L1, PRKAR1B, RBL1, RBM44, RIC8B, RTF1, SERF2, SERPINC1, SETX, SH3TC1, SHANK2, SHTN1, SLC46A3, SLCO6A1, SOX2, SREBF2, TLR6, TM6SF2, TMEM221, TMPO, TOM1, TRERF1, VSIG10L, WIPI2, ZNF223, ZNF8, ZP1

Column: Table9.xlsx-Supplementary_Table_9-gene
Genes (292): ABCA7, ACSF2, ADAMTS4, ADAMTS9, ADGRA2, ADGRB1, ADM2, AGBL2, AHCYL2, AMN, ANK3, ANKRD24, ANKRD45, AP5Z1, APC2, APLNR, ARHGAP12, ARMH1, ASB15, ASH1L, ASPHD1, ATAD2B, ATOH1, ATP6V1B1, ATP6V1C1, BAG3, BAHCC1, BARHL1, BCL11A, BICRA, BRD4, C18orf63, CACNA1C, CACNA1D, CARHSP1, CASKIN2, CATSPERG, CCDC40, CD37, CDCP1, CDH22, CDH4, CDKN1B, CELSR3, CENPF, CFAP69, CHMP7, CHTF18, CIC, CILP2, CLDN23, CLIP3, CLUH, CMIP, CNOT12, CNTN6, COG6, COL5A2, COQ8A, CPEB2, CPZ, CRACD, CSMD1, CYP27C1, CYP7B1, DAPK2, DAPK3, DCAF15, DCDC2C, DISC1, DMD, DMPK, DMRTA2, DNAJC1, DNAJC18, DOCK11, DOLPP1, DTX1, DYNLRB1, DYSF, EDN1, EFCC1, ELAPOR1, ELMO2, EME1, EP300, EP400, EPHA8, ERCC2, ESPN, FAM43B, FAT4, FBXO31, FBXW5, FFAR1, FOXN3, FPGS, GAD1, GATA4, GDF5, GNAI2, GNPTG, GOLGA7B, GPRC5C, GRM4, GSR, GTF3C1, GUSB, HAND2, HCFC1, HDAC6, HOXA3, HOXB2, HOXC13, HPS5, HSH2D, IFNAR2, IGSF3, INPP5E, INTS1, IQCF5, IRF2BPL, ITGB7, ITPR2, ITPR3, JMY, KDM4B, KDM5C, KDR, KIAA1549L, KIF13B, KIF16B, KIF9, KLHL26, KNG1, LAMA4, LARP1, LARP1B, LEMD3, LHFPL3, LHX2, LINGO2, LMO7, LMTK1, LRFN2, LRRC10B, LRRC73, LSM11, LSP1, MAP4K4, MARK4, MBD6, MED25, MEGF8, MEX3B, MICU2, MIPOL1, MMP15, MRPL24, MUC5B, MUS81, MYH6, MYO6, MYO7B, MYO9A, MYRF, NAF1, NAGPA, NAT14, NCAPH, NCKAP5L, NEURL1, NKD1, NKX3-2, NPLOC4, NPTX1, OPA1, OTC, PAG1, PALM, PAQR7, PCDHB13, PCDHB3, PDE4A, PEDS1-UBE2V1, PGM2L1, PI4K2A, PIAS2, PIGT, PITPNM1, PKD1L1, PLEKHG2, PLVAP, PLXNB1, POLA2, POLR2C, PON1, PPP1R14C, PPP1R35, PRAG1, PRDM2, PRDM5, PRKAG2, PRR12, PRR36, PSMD1, PSRC1, PTX4, RAX2, RBM38, RHBDF1, RNF207, RPS6KA4, RTN4RL2, SAFB, SAP18, SCUBE3, SEMA6C, SEPTIN6, SERPINC1, SETX, SEZ6L, SHANK3, SHMT2, SHROOM3, SLC12A9, SLC15A3, SLC15A4, SLC24A4, SLC25A37, SLC60A1, SNED1, SOBP, SOX1, SPATA2L, SPDYC, SPECC1L, SPP1, SPTBN5, SRPK2, SRPX2, SRRM3, SRRT, SYNGR3, SYT6, SYTL1, TANC2, TARBP1, TBKBP1, TEAD2, TEP1, TEX10, TGM1, THOC2, TICRR, TM7SF2, TMCC3, TMEM221, TMEM38A, TMEM39A, TMPRSS11D, TNFRSF1A, TNFRSF8, TNK2, TOM1, TPBG, TRABD, TRIM24, TRIP6, TSGA10IP, TUBA8, UBXN6, UCP3, UMODL1, USHBP1, WDFY3, WDR41, WDR89, WHRN, WIZ, WNK4, WNT4, WNT8B, XKR6, YAE1, YY1, ZAN, ZNF580, ZNF837, ZNRF3, ZSWIM4, ZSWIM9

Column: Table10.xlsx-a-gene
Genes (201): ABCA7, ABCC11, ABTB3, ACOT11, ACOX1, ADGRD2, AGRN, AKT1S1, AMN, ANGPTL2, ANO3, APOA5, ARGLU1, ARHGAP12, ASH1L, ATP6V1C1, BAG3, BCL11A, BEGAIN, BICRA, BMP4, BRD4, BTBD1, C17orf100, C19orf44, C2CD2L, C2CD5, CACHD1, CACNA1C, CACNA1D, CAPRIN1, CASKIN2, CD2BP2, CD37, CDCA7, CDCP1, CDH22, CDKN1B, CEP95, CES4A, CLDN23, CLDN5, CLIP3, CNDP1, CNTN6, COG6, COQ8A, CPAP, CPZ, CTNNA3, CYP27C1, CYP7B1, DACT1, DCDC2C, DDX60L, DENND3, DIS3, DISC1, DLG1, DLGAP4, DMRTA2, DNAJC18, EDEM2, EDNRB, EHHADH, EN2, EP400, FIBCD1, FNDC1, GABRG1, GALNT5, GANAB, GATA4, GATA6, GIGYF1, GNPTG, GPR158, GSPT2, H1-10, HCFC1, HCFC1R1, HDAC4, HSD17B13, HSH2D, HSPBP1, IDUA, IFNAR2, IGSF9B, IL17RD, INTS1, INTS6L, ITGB7, ITPR3, IZUMO2, JAK3, JMY, KBTBD13, KCNJ4, KIAA1671, KIF13B, KIF16B, KIF1B, KNG1, LAMA4, LARP1B, LDHD, LGR4, LINGO3, LMF2, LMX1B, LRFN2, LRRC10B, LRRC73, LSM11, LYSMD4, MAN2B1, MARK4, MCRIP1, MEGF8, MEX3B, MRPL24, MUC5AC, MYC, MYL11, NAT14, NCKAP5, NES, NEURL1, NFATC1, NIPBL, NKX1-2, NPTX1, NPY, OR2L3, OR52R1, OTOP2, PAK4, PBX1, PI4K2A, PIAS2, PIEZO1, PIK3R2, PLXNB1, PRDM2, PRDM8, PRKAG2, PSMD1, PTPRS, RASGRF1, RBM44, RFXAP, RTF1, RTN4RL2, SAFB, SAP18, SCUBE3, SEMA6B, SEPTIN6, SETX, SGSM3, SHMT2, SHTN1, SLC50A1, SMC6, SOWAHD, SOX3, SP5, SPATA18, SPDYC, SPIRE2, SPRR1A, SPTBN5, SRPK2, ST14, SUSD2, SYMPK, TBC1D10A, TBKBP1, TBR1, TEAD2, TEX10, TFB2M, THOC2, TLE2, TMEM221, TNK2, TPBGL, TRUB1, TTLL8, UQCC2, USP5, WDR41, WDR89, WHRN, WNT8B, YAE1, YY1, ZMYND11, ZNF646, ZNF837, ZNRF3

Column: Table10.xlsx-b-gene
Genes (85): ABCA7, ANKRD33, AQP3, ARVCF, ATP2B4, ATP8B2, ATXN1, BAIAP3, CAMSAP3, CASZ1, CBFA2T3, CD248, CD8A, CDH26, CDHR2, CKAP5, COL24A1, COPZ2, CREBZF, CTIF, DEFB132, EPB41L1, EPHA8, ERBB4, ERG, FOXK1, FSCN2, GAN, GJD4, GLIS1, GNPTG, GOLGA7B, GRIN2D, GTSE1, GUCY2D, HPN, HTRA2, IPO11, KMT2D, KRT9, LRRC3C, MGAT5, MIIP, MRC2, MUC15, MUSK, NANS, NPHP4, NTF4, NTSR2, OSBPL3, PEAR1, POLE4, POLN, POU2F3, PPP1R13B, PTH1R, PTPRF, RERE, RNF207, RUNDC3A, RUVBL1, SALL1, SETD1A, SETD5, SGSM2, SHANK1, SHANK2, SIX4, SLC16A5, SLC17A7, SULT2B1, SYNPO2L, TADA2B, TFAP2B, TSPAN4, TSPEAR, UBP1, UNC5A, USP20, USP5, VWA1, WDR90, WIZ, ZNF804B

Column: Table11.xlsx-a-gene
Genes (152): ADAMTS4, ADAMTS9, ADAMTSL4, ADGRB1, ADM, AKT2, ALPP, ANKRD24, ANKRD45, ARID1B, ARRB2, ATAD2B, ATP2A1, ATP6V1B1, BAG3, C18orf63, CAMSAP3, CASKIN2, CBFA2T3, CCDC142, CCDC40, CCND3, CDAN1, CELF2, CHPF, CIC, CILP2, COL6A3, CPZ, CYP27C1, DCDC2C, DEPP1, DMD, DMPK, DNAH5, DNAJC18, DOLPP1, EHHADH, ERBB3, EZR, FANCA, FASN, FBXO10, FZD10, GAB1, GDNF, GLIS1, GNAI2, GOLGA7B, GPX4, GRB7, GRM4, GTF3C1, HDAC6, HPN, HTRA2, IGF2BP1, IGF2BP2, IGSF3, IQCF5, ITGA8, JARID2, KCTD12, KDM4B, KIF1C, KIF3B, KLHL26, LARP1B, LMTK1, LRRC3C, LRRC41, LSM11, MAP4K4, MAPRE3, MICU2, MLH3, MOSPD3, MRPL24, MUC5B, MUSK, MYBPC3, MYH6, NAF1, NCOA7, NFATC4, NHLH1, NKX2-1, NOP56, NUP85, OBSCN, OTP, PDGFRB, PITPNM1, POLR2C, PON1, PPFIA1, PRDM5, PRR12, PRRT4, PRTG, PSMD1, PTX4, RAB3IL1, RAG1, RHBDF1, RIMBP2, RMC1, RNF169, RNF207, RPS6KA4, RTN4RL2, RYR1, SAFB, SALL1, SEC14L5, SEMA3B, SEMA6C, SERPINC1, SETD1A, SETX, SLC17A7, SLC25A1, SLX4, SPP1, SPTBN4, STK32C, SUPT6H, SYNM, SYTL1, TADA2B, TANC2, TEX10, TMEM39A, TRAPPC12, UBA7, UBXN6, ULK3, UMODL1, UTP14A, WAPL, WDR90, WIPI2, WIZ, WNT8B, ZAN, ZCCHC3, ZIC2, ZNF365, ZNF580, ZNF789, ZNF804B, ZSWIM9

Column: Table11.xlsx-b-gene
Genes (116): ABCA2, ACOX1, ADARB2, ADGRE1, ARGLU1, ATP6V1B1, BAIAP2, BEND3, BPTF, BRD4, BTBD1, CASKIN2, CASR, CASZ1, CD248, CD82, CDC42BPG, CFAP91, CIBAR2, CLIP3, COL6A5, CPNE9, CRIP2, CYP1B1, DCAF12L2, DENND3, DNAH9, DTNB, EEA1, EHMT1, EPHA6, ETV2, EXOC6B, FBXO21, FCGR2A, FIZ1, FLNA, FOXN4, FZD10, GAL3ST4, GDPD2, GNPTG, GPAA1, GPR137, HHIPL1, HOXA6, INPP5E, IRGC, ITGA4, KCNJ11, KCNJ18, KCNQ2, KLHL35, LGR4, LMOD1, LTBP3, LYPLA2, MAB21L3, MCF2L, MICAL3, MLXIPL, MNMIP1, MOGAT3, MOSPD3, MUC15, MYH6, NCOR2, NOP56, NUFIP2, PALM2AKAP2, PHKA2, PLEKHG1, PLXNA3, POGLUT3, POLR1G, PRRT4, PSMC5, PTMS, PYY, RBFOX3, RBM44, REM1, RNF113B, RTF1, RXYLT1, SEMG1, SERPINF1, SGSM2, SHANK2, SLC12A5, SLC45A4, SMARCC1, SORCS3, SPATA18, SPOUT1, SPTLC3, SRGAP3, ST3GAL6, STAB1, TAMALIN, THBS3, TICRR, TM9SF4, TRPC4AP, TTBK1, UBR4, UNC80, UNCX, USP20, VCPIP1, YAE1, YY1, ZBTB45, ZFYVE21, ZNF197, ZNF8
